Paper: PMC7753193
Gene lists read by software from the paper's tables and supplementary files (Rummagene). Names were converted to human gene symbols, whatever the organism studied; row order is not kept.

Column: main.nxml--Entrez_Gene_Symbol
Caption: (11 proteins), coagulation cascade (24 proteins) and acute phase response (9 proteins), shown in **Table 1**  Proteins identified as being altered in COVID-19 disease categorized according to biological processes: vessel damage (16 proteins), platelet degranulation (11 proteins), coagulation cascade (24 proteins) and acute phase response (9 proteins) in T2D and control subjectsAGTANGPT1ANGEFEMP1GSNHPXITIH4LUMNID1NRP1POSTNRAC1SERPINA4SERPINF1TGFBITNCVTNA2MCLUFN1GP1BAHRGITGA2BPPBPSERPINA5SERPINA6SERPINA7TAGLN2VWFCPB2F2F5F7F9F10F11FGAFGGHGFACKLKB1KNG1PLGPROS1PROCSERPINA1SERPINA10SERPINC1SERPIND1SERPINE1SERPINF2ALBMRC1MST1S100A9SAA1GIG25SOD1TFTKT
Genes (59): A2M, AGT, ALB, ANG, ANGPT1, CLU, CPB2, EFEMP1, F10, F11, F2, F5, F7, F9, FGA, FGG, FN1, GP1BA, GSN, HGFAC, HPX, HRG, ITGA2B, ITIH4, KLKB1, KNG1, LUM, MRC1, MST1, NID1, NRP1, PLG, POSTN, PPBP, PROC, PROS1, RAC1, S100A9, SAA1, SERPINA1, SERPINA10, SERPINA3, SERPINA4, SERPINA5, SERPINA6, SERPINA7, SERPINC1, SERPIND1, SERPINE1, SERPINF1, SERPINF2, SOD1, TAGLN2, TF, TGFBI, TKT, TNC, VTN, VWF
